Paper: PMC12272210
Source: Rummagene, which extracts columns of genes from supplementary tables. Genes are given as human symbols even where the study used another organism, and not in the table's order.

Column: imag_a_00218-supp1.pdf-0-Level
Genes (6): C2 C3 C4A C5 C6 C7
